Paper: PMC5919293
Gene lists read by software from the paper's tables and supplementary files (Rummagene). Names were converted to human gene symbols, whatever the organism studied; row order is not kept.

Column: mmc3.xlsx-t1-High_in_RUNX1-neg_ECs_vs_RUNX1-pos_ECs_Swiers_et_al_2013
Caption: enrichment of genes expressed in hemato-endothelial progenitors of the head-fold stage (E7.75) (Figure 6C; **Table S2**)  Table S2. Gene sets Used for GSEA
Genes (82): ABCC9 ADCY4 AFF1 APP CABLES1 CAVIN2 CCDC80 CD109 CD47 CD53 CEMIP2 CNRIP1 EOGT ESM1 F5 FAM78A FBN1 FBXL7 FOXL2 GHR GIMAP6 GPM6B GYPC IGF1 KAT2B KLF1 LCP2 LDB2 LHFPL6 LPP LRCH1 LRRN4 LYVE1 MAF MEIS1 MINDY2 MMP14 MRC1 MSMO1 NHERF2 NPR3 NQO2 NR5A2 NRG1 OPHN1 PALLD PARVA PDLIM5 PDZD2 PLAU PLEK PLXNA2 PLXNC1 PPP1R16B PPP3CA PRKX PTGS1 PTPRB RAB27B REEP1 RGS7BP RIN2 SELENOP SH3BP5 SLC43A3 SLC9A9 SNCAIP SNRK SOCS2 SSH2 STXBP1 SYTL4 TFEC TLL1 TM4SF1 TSPAN2 TSPAN7 TTC39B VAT1 VCL ZCCHC24 ZDHHC2

Column: mmc3.xlsx-t1-High_in_MPs_vs_ECs_Scialdone_et_al_2016
Caption: enrichment of genes expressed in hemato-endothelial progenitors of the head-fold stage (E7.75) (Figure 6C; **Table S2**)  Table S2. Gene sets Used for GSEA
Genes (78): ADH5 AGTRAP ALKBH7 ANAPC11 APEX1 ARL4D BCCIP CACHD1 CBX2 CCND2 CCNE1 CDH2 CFC1 CRIPTO DCTPP1 DLL3 DPYSL5 DUSP9 DUT EFNA3 EMB FCF1 FGFR1 FHL1 FKBP4 FOXF1 FOXH1 GAS1 GATA4 GLIS1 GPC3 GREB1 GSTP1 H3-3A HAND1 HSP90AA1 IFITM1 KIFC2 LAPTM4B LEF1 LY6E MESP1 MRFAP1 MSX1 MSX2 MYADM NKD1 P3H2 PAICS PCDH18 PCDH19 PDGFRA PDLIM4 PHLDA2 PID1 POLR1C POU5F1 PPP1R14A PRTG PTH1R PTRH2 RBP1 RFTN1 RPL26 RRAGD SALL4 SH3BP1 SLC25A39 SNAI1 SOCS2 SP5 ST6GALNAC4 TGIF1 TIMM50 TMEM88 VRTN WNT5A YPEL3

Column: mmc3.xlsx-t1-High_in_ECs_vs_MPs_Scialdone_et_al_2016
Caption: enrichment of genes expressed in hemato-endothelial progenitors of the head-fold stage (E7.75) (Figure 6C; **Table S2**)  Table S2. Gene sets Used for GSEA
Genes (86): ACKR5 ADGRA2 ANXA5 ANXA6 APOE ARAP3 ARHGAP31 ARHGEF15 CDC42EP1 CDC42SE1 CLIC1 CMTM3 CMTM8 CREG1 CRIP2 DUSP2 DUSP3 ECE1 ECSCR EGFL7 EHD4 ELK3 EMILIN1 ENC1 ENG ESAM ESYT1 ETS2 ETV2 EVA1B EXOC3L1 EXOC6 F11R FAM107B FAM43A FGD5 FLI1 FLT1 FLT4 GAB1 GADD45G GATA2 GMPR HAPLN1 HHEX IGF2 IGFBP4 INKA1 KDR KLF3 KLF7 LMO2 MBNL2 MSN MYO18A MYO1C NDEL1 NFATC1 PKP2 PLK2 PLVAP PLXND1 PPP1R13B PPP1R15A RALB RAMP2 RASGRP2 RASIP1 RASSF2 RCSD1 REEP1 RGS3 RHOJ RIPOR1 SH2B3 SHC1 SLC43A1 SOX18 SOX7 STAT3 TAL1 TEK TGFBR3 TNS2 TSPAN18 VAT1

Column: mmc3.xlsx-t1-High_in_ECs_vs_BPs_Scialdone_et_al_2016
Caption: enrichment of genes expressed in hemato-endothelial progenitors of the head-fold stage (E7.75) (Figure 6C; **Table S2**)  Table S2. Gene sets Used for GSEA
Genes (78): ACKR5 ACVRL1 ADAM19 ADGRF5 AKAP12 AMOTL1 ANXA5 ARHGAP31 ARHGEF15 ARMCX1 BIN1 CAMSAP2 CEMIP2 CLDN5 CMTM3 CNRIP1 CRABP1 CRMP1 CTTNBP2NL DCBLD1 DLC1 DLL4 DOK4 DUSP4 DUSP6 ELK3 ENG EPB41L3 EPHA2 ESAM ETV2 ETV5 EXOC3L1 F11R FAM107B FAM43A FEV FGD5 FHL3 FLT4 FOXC2 FSTL1 GAB1 GCC2 GJA4 GNG11 HMCN1 HMGA2 KCNK6 KDR KLF7 KLHL6 MAPK3 MEIS1 MFAP2 MMP14 MMP2 MPZL1 PLEKHG2 PLPP3 PLVAP PREX2 PRKD2 RASGRP3 RCSD1 RGL1 RGS3 RHOJ SLC7A11 SORBS3 SOX17 SOX18 ST6GAL1 TCF7L1 TNS2 VASH2 ZFP36L1 ZFP57

Column: mmc3.xlsx-t1-High_in_HECs_vs_ECs_Solaimani_Kartalaei_et_al_2015
Caption: enrichment of genes expressed in hemato-endothelial progenitors of the head-fold stage (E7.75) (Figure 6C; **Table S2**)  Table S2. Gene sets Used for GSEA
Genes (107): ABI3 ACE ADORA2A AKT1S1 APOLD1 AQP1 ARAP3 ARHGEF15 BCL6B BST2 BTBD7 C1QTNF6 CABLES1 CASKIN2 CASP7 CD93 CDH5 CDK18 CGNL1 CMTM8 COG8 COL4A1 CPXM1 DDIT4 DENND5B DOCK6 EEIG1 EFCC1 EGFL7 ELK3 EMCN FAM107A FAM78A FGD5 FLT1 GDPD5 GNG11 GRIK2 HACE1 HAPLN1 HHEX HYAL3 IFFO2 ITFG1 KANK4 KDR KLF4 KREMEN1 LDB2 LIMCH1 LPAR4 LRP10 MAPK12 MAST4 MCAM MDFI MOSPD2 MYLIP NOS3 NPR1 NTS OBSL1 PALMD PECAM1 PEX26 PHF2 PKN3 PLXNB1 PLXND1 PTK7 PTPN14 PTPRB PTPRM PXDN RAB21 RASIP1 RBAK RGP1 RNF215 RNF25 SEC14L2 SHE SIGIRR SLC16A13 SLC25A28 SLC6A6 SLCO3A1 SNN SOX7 SPICE1 SUSD2 TEK TGM2 THBD TIE1 TMEM14A TMEM44 TNS2 TRIOBP TSPAN18 TTC28 UPP1 VAPB VAT1 WIPF3 ZCCHC24 ZHX3
